Paper: PMC12617549
Source: Rummagene, which extracts columns of genes from supplementary tables. Genes are given as human symbols even where the study used another organism, and not in the table's order.

Column: BTM2-10-e70041-s003.docx-0-Target_Gene
Genes (27): S100B, DNMT3B, GFAP, ERBB3, EZH1, MPZ, YAP1, EZH2, ACTA2, CNN1, TH, NEUROD1, HDAC1, RPL32, DNMT3A, PAX3, MBP, HDAC2, FOXD3, POU3F2, ASCL1, PLP1, MITF, KDM5D, PMEL, EGR2, ERBB2
